Paper: PMC7372779
Source: Rummagene, which extracts columns of genes from supplementary tables. Genes are given as human symbols even where the study used another organism, and not in the table's order.

Column: 12935_2020_Article_1429.nxml--Gene_symbol
Caption: ggpubr package was applied to explore the connection of IRGs and clinical factors (Table **3**)  Relationships between the expressions of the immune-related genes and the clinicopathological factors in LUSCtCXCL5MMP12PLAUELNJUNRNASE7JAG1SPP1AGTR2FGFR4TNFRSF18riskScore
Genes (11): AGTR2, CXCL5, ELN, FGFR4, JAG1, JUN, MMP12, PLAU, RNASE7, SPP1, TNFRSF18
